Gene lists read by software from the paper's tables and supplementary files (Rummagene). Names were converted to human gene symbols, whatever the organism studied; row order is not kept.

Genes (8): F7, F11, F9, F12, F10, F8, H1-0, HSPB8
Column: 13062_2024_512_MOESM4_ESM.pdf-1-Pos

Paper: PMC11483991
